Gene lists read by software from the paper's tables and supplementary files (Rummagene). Names were converted to human gene symbols, whatever the organism studied; row order is not kept.

Genes (10): CACNA1C CACNA1D KCNB1 KCNH2 KCNJ2 KCNQ1 SCN5A SCN9A TRPM7 TRPV2
Column: 41540_2025_595_MOESM1_ESM.pdf-86-Feature; 41540_2025_595_MOESM4_ESM.pdf-42-Feature

Genes (12): CACNA1C CACNA1D KCNB1 KCNH2 KCNJ2 KCNMA1 KCNQ1 SCN1A SCN5A SCN9A TRPM7 TRPV2
Column: 41540_2025_595_MOESM1_ESM.pdf-100-Feature; 41540_2025_595_MOESM9_ESM.pdf-12-Feature

Paper: PMC12559232
